Paper: PMC3016299
Source: Rummagene, which extracts columns of genes from supplementary tables. Genes are given as human symbols even where the study used another organism, and not in the table's order.

Column: 1477-7827-8-152.nxml--Gene; 1477-7827-8-152.nxml--Unnamed_0
Caption: several factors in endometrial cell samples harvested during the puerperium are listed in Table **3**  Correlation coefficientsCXCL5IL1BIL6IL8HPPTGS2TNFPMN
Genes (7): CXCL8, IL6, IL1B, HP, TNF, CXCL5, PTGS2
